Gene lists read by software from the paper's tables and supplementary files (Rummagene). Names were converted to human gene symbols, whatever the organism studied; row order is not kept.

Genes (289): SMC1A, AP2M1, GOLGA8G, SMARCE1, GRIN2B, DKC1, PUF60, RBMY1A1, RPL36A, TERT, CLTC, SPDYE2, PCBP2, SMARCA5, RAC1, SF3B4, CHD2, NEB, SAT1, ZMYND8, VAV1, CNOT6L, TUBB4B, ACTB, RPS6KA3, C4A, SUZ12, POLR2A, CDC73, POU3F2, SRSF3, HSD17B10, RAB9A, ACTL6B, BRCC3, LPA, CACNA1C, OTUD5, ZNF84, RPL39, WDR44, BCL11B, DHX15, ZMAT2, TUBA1A, PLS3, RAB39B, HMGN4, PRPF8, CALM2, PSMC5, RBM22, UTY, PDPK1, TRA2B, GJB1, RBBP4, SCN2A, GRIA2, ACTR2, GABRB2, RPL10, ATP1A1, SCN8A, PABPC1L2A, USP9Y, SF3B1, CTCF, GABPA, EIF1AY, ARF5, XPR1, U2AF1, ZFX, GNAS, MAMLD1, SP3, CREBL2, ACTC1, CSNK2B, AGO2, RBBP5, SRY, ATP1A3, POLR2B, F8, OGT, THOC2, ZBTB20, YY1, MED14, ATF2, SF1, GNAL, ZMYM3, ATP2B1, RAB2A, HCFC1, KAT7, KCNA3, TBL1XR1, DDX3Y, KCNJ3, PAK3, CAND1, USP17L17, PSMD14, CELF2, PRP4K, EHMT2, RPS28, PAK2, RBM39, PIK3CA, UBE2H, KDM3B, NONO, IRAK1, NEDD8, RPS17, RRM2, USP17L24, SMN2, CACNA1A, WNK3, FGD1, KCND3, MED12, EIF1AX, MYB, GNAQ, ZBTB16, ARHGEF5, SNX12, CLASRP, AR, SMARCA4, ARF1, DHX9, CASK, SPIN1, GABRA2, TUBB2B, ZFY, KIF1A, LUC7L3, SNRPC, KCNB1, DLG3, NAA10, INTS6, GSPT1, RBM25, DUSP8, U2AF2, TAF1, KCNH7, UBE2I, NIPBL, MRC1, KMT2C, POU3F3, TBC1D3H, PURA, TRIM24, UBE2D3, TAOK1, SMARCA2, PBX1, PSMC1, KDM2A, ATRX, GABRA3, CDC42, SUMO2, NSMF, BOP1, EIF2S2, TCF4, HUWE1, RIMBP3B, CDK11B, MAGED4, GDF11, CPSF4, NRBP1, GLRA2, MMP16, CACNA1E, GORASP2, MOB4, TUBB, NAA15, STAG2, SRSF10, EIF3A, KIF11, CUL4B, PDHA1, RGPD2, ABL1, KCNC2, KIF5A, MAP6, TUBA1B, ERH, RBMX2, GNG3, HNF1B, SLC25A5, ETF1, CREB1, SRSF2, KCNQ2, KPNB1, GOLGA6D, UBE2E3, GRIN1, ARIH1, UBC, TBC1D3B, MEF2C, CSTF2, EIF2S3, SLC9A6, BRD4, RHOB, GRIN2A, TRPC5, ATP6V0C, PPIAL4D, PCYT1B, GTF2I, CAMK2A, OR4F17, PPP3R1, PPP2CA, CLCN4, CR1, U2SURP, SNAI2, CHD4, RTF1, TUBB2A, HNRNPK, EIF4A3, FMR1, YTHDC1, DDX3X, SPOP, RYR2, HNRNPD, CALM1, RBM3, NUDT21, METTL14, SRF, RBBP7, SF3A2, FOXJ3, PRPS1, RAN, NUDT11, FOXG1, KCNMA1, GRIA3, BRD8, NR4A2, TLK2, ANAPC1, HNRNPC, CUL1, UHRF2, HNRNPH2, MAPRE2, ZEB2, PHF5A, TOP1, RHOA, RBM10, SIN3A, RASA4B, UBE2K, DENND1A, PSMC2, NACC2, EHBP1, PPP1CB, RRAGA
Column: PRO-31-e4408-s001.xlsx-mtrFinal-geneSymbol
Caption: Appendix S1. Supporting Information  Click here for additional data file

Paper: PMC9387208
